Gene lists read by software from the paper's tables and supplementary files (Rummagene). Names were converted to human gene symbols, whatever the organism studied; row order is not kept.

Genes (1736): A2M, AASS, ABCA2, ABCA8, ABCB1, ABCC4, ABCG1, ABCG2, ABHD15, ABI3, ABI3BP, ABTB2, ACACB, ACKR1, ACKR3, ACSBG1, ACSF2, ACSM5, ACSS1, ACSS3, ACTA2, ACTC1, ACTG2, ACVRL1, ACY3, ADA, ADAM28, ADAMTS1, ADAMTS18, ADAMTS4, ADAMTS9, ADAP2, ADARB2, ADCY7, ADGRF5, ADGRG1, ADGRL4, ADGRV1, ADIPOR2, ADIRF, ADM, ADORA3, ADPRH, ADRA2B, ADRB2, AEBP1, AFMID, AGT, AIF1, AIF1L, AKAP12, AKAP13, ALDH1A1, ALDH1L1, ALOX5, ALOX5AP, ALPK1, AMELX, AMER2, ANGPTL4, ANKRD22, ANKRD37, ANKRD44, ANLN, ANO2, ANXA1, ANXA8, ANXA8L1, AOAH, AP1S1, APBB1IP, APCDD1, APLN, APLNR, APOBR, APOC1, APOD, APOE, APOLD1, AQP1, AQP4, AQP6, ARF5, ARHGAP15, ARHGAP22, ARHGAP24, ARHGAP25, ARHGAP29, ARHGAP30, ARHGAP31, ARHGAP42, ARHGAP45, ARHGDIB, ARHGEF16, ARHGEF26, ARID5A, ARL11, ARL15, ARL5C, ARL6IP5, ARPC1B, ARPP19, ARRDC5, ARSI, ASCL4, ASCL5, ASPA, ASPNAT, ATF3, ATP10A, ATP10B, ATP13A4, ATP1A1, ATP1A2, ATP1A3, ATP1B2, ATP1B3, ATP4B, ATP5MF, ATP6AP1, ATP6AP2, ATP6V0B, ATP6V0D1, ATP6V0E2, ATP8B4, AVPI1, AVPR2, AXL, AZGP1, B2M, B3GNT5, B4GALT1, B4GAT1, BABAM1, BACH1, BAG3, BBLN, BCAN, BCAS1, BCAS2, BCHE, BEST1, BEX1, BGN, BHLHE40, BHLHE41, BIN1, BIN2, BIRC3, BIRC7, BLNK, BMP2K, BMP5, BMP6, BMPR1B, BNC2, BOK, BORCS7, BPIFA1, BSG, BST2, BTBD17, BTG2, BTK, C10orf90, C11orf21, C12orf71, C12orf75, C16orf54, C18orf54, C1QA, C1QB, C1QC, C1QTNF4, C1QTNF8, C1orf198, C21orf91, C3, C3AR1, C4A, C7, CA10, CA14, CA2, CABLES1, CACHD1, CADM3, CALCA, CALCR, CALCRL, CALD1, CALHM5, CALM2, CARD11, CARNS1, CARTPT, CASP1, CASP10, CASP4, CATSPER3, CAVIN1, CAVIN2, CBR1, CCDC17, CCDC200, CCDC50, CCDC88B, CCDC9B, CCK, CCL19, CCL2, CCL20, CCL3, CCL4, CCL4L1, CCL8, CCN1, CCN2, CCND1, CCR1, CCR2, CCR5, CD14, CD163, CD163L1, CD177, CD180, CD1C, CD2, CD22, CD247, CD300A, CD300C, CD300LB, CD302, CD33, CD34, CD37, CD38, CD3D, CD4, CD40LG, CD44, CD53, CD55, CD68, CD69, CD7, CD74, CD79B, CD82, CD83, CD84, CD86, CD9, CD93, CD99, CDC14A, CDC42EP1, CDC42EP2, CDC42EP4, CDH1, CDH19, CDH5, CDK18, CDK2, CDK5R1, CDK5R2, CDKN1A, CDKN1C, CDKN2A, CEACAM21, CEBPA, CEMIP, CENPF, CENPVL1, CERCAM, CFD, CFH, CGNL1, CH25H, CHADL, CHD7, CHGA, CHGB, CHI3L1, CHN2, CHODL, CHRDL1, CHRM4, CHRM5, CHST11, CIDEB, CIITA, CIMIP2B, CKS2, CLCA4, CLCF1, CLDN11, CLDN5, CLDN7, CLDND1, CLDND2, CLEC12B, CLEC1A, CLEC2B, CLEC7A, CLEC9A, CLECL1, CLIC1, CLIC4, CLMN, CLN3, CLPS, CLPSL2, CLU, CMKLR1, CMTM5, CNDP1, CNKSR3, CNN1, CNP, CNR1, CNTF, CNTN2, CNTN5, CNTNAP2, CNTNAP4, COBLL1, COL18A1, COL1A1, COL1A2, COL20A1, COL3A1, COL4A1, COL4A2, COL4A5, COL5A3, COL6A2, COL8A1, COL9A1, COL9A2, COL9A3, COLEC12, COTL1, COX14, COXFA4L2, CPED1, CPM, CPNE2, CPVL, CRB2, CREB3L2, CREB5, CREG2, CRH, CRHBP, CRIP1, CRISPLD2, CRYAB, CRYM, CSF1, CSF1R, CSF2RA, CSF3, CSF3R, CSHL1, CSN1S1, CSPG4, CSRP1, CST3, CST7, CTDSP1, CTLA4, CTNNA3, CTSB, CTSC, CTSH, CTSW, CTSZ, CX3CR1, CXCL1, CXCL10, CXCL11, CXCL12, CXCL14, CXCL16, CXCL2, CXCL3, CXCL6, CXCL8, CXCR4, CXorf65, CYB5R2, CYBA, CYBRD1, CYFIP1, CYP1B1, CYP27A1, CYP2J2, CYP4F3, CYSLTR1, CYSLTR2, CYTH4, CYTIP, CYTL1, CYYR1, DAAM2, DAPK2, DBI, DCN, DCT, DDIT4, DDN, DDT, DDX60L, DEFB104A, DEPP1, DEPTOR, DES, DHCR24, DHRS3, DHRS9, DIO2, DIPK1C, DIPK2B, DIRAS2, DISC1, DKK2, DLC1, DLL4, DMBT1, DMRT2, DMRTA1, DNAJB1, DNAL4, DOCK1, DOCK10, DOCK2, DOCK5, DOCK8, DOHH, DOK1, DPEP3, DPP10, DPYSL3, DSCAM, DTHD1, DTX3L, DUSP1, DUSP16, DUSP5, DUX4, DYSF, EBF1, EBI3, EDA, EDIL3, EDN1, EDNRB, EFEMP1, EFHD1, EFNA1, EFS, EGFL7, EHBP1L1, EHD4, ELF1, ELN, ELOVL1, ELOVL5, ELOVL7, EMC10, EMCN, EMILIN1, EML3, EMP1, EMP2, EMX2, EN2, ENC1, ENG, ENHO, ENO1, ENOSF1, ENOX2, ENPP2, ENTPD1, ENTPD2, ENTREP1, EOMES, EPAS1, EPN2, EPPIN-WFDC6, EPS8, EPSTI1, ERBB3, ERBB4, ERBIN, ERG, ERICH4, ERLN, ERMN, ESYT2, ETNPPL, ETS1, EVI2A, EVI2B, EYA1, EYA4, EZR, F3, FA2H, FABP7, FAM107A, FAM107B, FAM111A, FAM124A, FAM149A, FAM167A, FAM174C, FAM177B, FAM180B, FAM181A, FAM181B, FAM222A, FAM236A, FASLG, FAXDC2, FBLN1, FCER1G, FCGBP, FCGR1A, FCGR2B, FCGR3A, FCGR3B, FCGRT, FCN2, FCRL2, FCRL6, FCRLA, FERMT1, FEZF1, FFAR1, FFAR3, FGD2, FGD3, FGD4, FGF13, FGF2, FGF20, FGFBP2, FGFR2, FGFR3, FGL1, FGL2, FHL5, FKBP10, FKBP5, FLI1, FLNA, FLNC, FLT1, FLVCR2, FMC1, FMNL3, FMOD, FN1, FOLH1, FOLR2, FOS, FOXC1, FOXC2, FOXD2, FOXO1, FOXP2, FOXS1, FRK, FRMD4B, FRYL, FSCN1, FSTL5, FUT5, FXYD4, FYB1, FZD2, FZD8, GAB1, GAB3, GABRQ, GAD1, GAD2, GADD45B, GAL, GAL3ST1, GAL3ST4, GALNT6, GAPT, GAREM2, GATM, GBP2, GCNT2, GDPD2, GEM, GFAP, GGT5, GGTA1, GIMAP2, GIMAP4, GIMAP7, GIMAP8, GIPR, GJA1, GJB1, GJB5, GJB6, GJC2, GLDN, GLI3, GLIS3, GLUD1, GLUL, GNA14, GNB4, GNG11, GNG3, GNGT2, GNLY, GOLGA6L1, GP9, GPC5, GPCPD1, GPIHBP1, GPNMB, GPR132, GPR17, GPR183, GPR34, GPR37, GPR37L1, GPR42, GPR45, GPR62, GPR65, GPR84, GPRC5A, GPRC5B, GPS2, GPSM3, GPT, GPX3, GPX4, GRAMD2B, GRAPL, GRIFIN, GRIK1, GRIN2C, GRN, GSDMD, GSN, GUCA2B, GYPC, GZMA, GZMB, GZMH, H2AC11, H2AC20, H2AC6, H2AC7, H2AC8, H2AJ, H2BC11, H2BC12, H2BC18, H2BC21, H2BC3, H4C6, HAMP, HAPLN2, HASPIN, HBA1, HBA2, HBB, HBG2, HCK, HCLS1, HCST, HDAC11, HEG1, HEPACAM, HEPH, HES1, HES5, HEY2, HHEX, HHIP, HIF3A, HIGD1B, HIP1, HIP1R, HIPK2, HK2, HLA-A, HLA-B, HLA-C, HLA-DMB, HLA-DOA, HLA-DPA1, HLA-DPB1, HLA-DQA1, HLA-DQB1, HLA-DQB2, HLA-DRA, HLA-DRB1, HLA-DRB5, HLA-E, HMCN1, HMG20B, HMOX1, HMSD, HMX1, HOPX, HOXB2, HOXB3, HOXD1, HP, HPCAL1, HPDL, HPGDS, HPN, HPSE2, HS3ST4, HS3ST5, HSD17B3, HSD17B8, HSPA1A, HSPA1B, HSPA2, HSPA5, HSPB1, HSPB7, HSPD1, HSPH1, HTR2C, HTRA1, IBSP, ICAM1, ICAM2, ICOS, ICOSLG, ID1, ID2, ID3, ID4, IDI1, IER2, IER3, IFI16, IFI27, IFI27L2, IFI44L, IFI6, IFIT2, IFITM2, IFITM3, IFNA13, IFNA2, IFNG, IFNGR1, IFNL4, IGFBP2, IGFBP5, IGFBP6, IGFBP7, IGFLR1, IGFN1, IGSF6, IGSF9, IKZF1, IL10RA, IL12B, IL13RA1, IL18, IL1A, IL1B, IL1R1, IL1RAPL2, IL25, IL2RG, IL4R, IL6, IL6R, IL7R, INPP4B, INPP5D, INPPL1, INSIG1, IPCEF1, IPO13, IRAG1, IRAK3, IRF3, IRF5, IRF7, IRF8, IRX2, IRX3, ISCU, ISG15, ISLR, ISY1, ITGA1, ITGA2, ITGA5, ITGA6, ITGA7, ITGAM, ITGAX, ITGB2, ITGB4, ITGB5, ITGB7, ITIH5, ITM2A, ITPKB, ITPR2, ITPRIP, IZUMO4, JUN, JUNB, KAT2B, KAZN, KBTBD12, KCNC2, KCNE5, KCNH8, KCNIP4, KCNJ10, KCNJ2, KCNK13, KCNMB1, KCTD11, KCTD12, KDR, KIAA1755, KIF13B, KIF19, KIF20A, KIF26B, KIF6, KIT, KLF15, KLF2, KLF4, KLHL32, KLHL4, KLHL6, KLK6, KLRF1, KRT17, KRT6B, KRT6C, KRT72, KRTAP7-1, KYNU, LACC1, LAG3, LAGE3, LAIR1, LAMA2, LAMB2, LAMP2, LAPTM5, LARP6, LAT2, LAYN, LBX2, LCAT, LCNL1, LCP1, LCP2, LDB3, LDHA, LDHB, LDLRAP1, LEF1, LFNG, LGALS1, LGALS3BP, LGALS7B, LGALS9, LGI3, LGR5, LHB, LHFPL2, LHFPL3, LHFPL6, LIF, LIFR, LILRA1, LILRB1, LITAF, LMCD1, LMO2, LMTK1, LNX2, LOC105379561, LOX, LPAR1, LPAR5, LPAR6, LPCAT2, LRATD2, LRIG1, LRMDA, LRP2, LRPAP1, LRRC1, LRRC32, LRRC3B, LRRC63, LST1, LTC4S, LUM, LUZP2, LY6K, LY86, LY96, LYL1, LYN, LYNX1, LYRM9, LYVE1, LZTS2, MAF, MAG, MAL, MAML2, MAML3, MAN2A1, MAP3K8, MAP6D1, MAP7, MAPKAPK3, MARCKSL1, MARCO, MARCOL, MATN1, MBNL3, MBP, MCAM, MDH1, MECOM, MEDAG, MEF2A, MEGF10, MEGF11, MEIS1, MEPE, MERTK, MFAP4, MFGE8, MFNG, MFSD2A, MGP, MICALL2, MID1IP1, MIDN, MILR1, MIS18BP1, MITF, MKI67, MLC1, MLKL, MMD2, MMP14, MMP15, MMP16, MMP19, MMP3, MMRN1, MNDA, MOBP, MOG, MPEG1, MPST, MRC1, MRC2, MRPL12, MS4A1, MS4A14, MS4A4A, MS4A6A, MSI2, MSN, MSR1, MSX2, MT1E, MT1G, MT1M, MT2A, MT3, MTAP, MTUS1, MVB12B, MXRA8, MYBPH, MYCT1, MYH11, MYL12A, MYL9, MYO15B, MYO1E, MYO1F, MYO1G, MYOF, MYOG, MYORG, MYRF, MZB1, NACAD, NAMPT, NANOGP8, NCAN, NCF4, NCKAP1L, NCKAP5, NCR3, NDE1, NDP, NDRG1, NDRG2, NDRG4, NDST2, NDUFB11, NDUFB8, NEDD8-MDP1, NEFH, NEFL, NEFM, NEK3, NEUROD1, NEUROD6, NFATC2, NFATC4, NFKB2, NFKBIA, NGFR, NHERF1, NHERF2, NHLH2, NHSL1, NIBAN1, NICOL1, NINJ2, NIPAL4, NKAIN3, NKAIN4, NKD1, NKG7, NKX1-2, NKX2-2, NKX6-2, NLRP3, NOSTRIN, NOTCH1, NOTCH2NLA, NOTCH3, NPL, NPTX1, NPTX2, NPTXR, NPY, NR4A1, NR4A2, NR4A3, NRARP, NRN1, NTF4, NTSR2, NUDT1, NUPR1, NUTM2A, NUTM2E, NWD1, NXPH1, OAF, OAS1, OLFML3, OLIG1, OLIG2, OLR1, OPALIN, OPLAH, OR10A5, OR1R1, OR2K2, OR2W3, OSM, OTULINL, OTX1, P2RY1, P2RY12, P2RY13, P2RY6, PACSIN3, PADI2, PAG1, PALD1, PALM2AKAP2, PAMR1, PAPLN, PAQR4, PAQR6, PAQR8, PARD3B, PARP14, PARP4, PARP9, PARVG, PATE3, PAX1, PAX6, PBXIP1, PCDH15, PCK1, PCP2, PCP4, PCSK1, PCSK1N, PCSK6, PDE1C, PDE3A, PDE8A, PDGFRA, PDGFRB, PDK4, PDLIM3, PDLIM4, PDLIM5, PECAM1, PELI1, PELI2, PENK, PGCKA1, PGGHG, PGM5, PGRMC1, PHGDH, PHLDA2, PHLDA3, PHLDB1, PHLPP1, PI16, PIEZO1, PIEZO2, PIK3AP1, PIK3CG, PIK3R5, PIP4K2A, PITPNC1, PKDREJ, PKM, PLA2G3, PLA2G4A, PLAAT3, PLAT, PLCB2, PLCG2, PLCL1, PLD1, PLD4, PLEK, PLEKHB1, PLEKHF1, PLEKHG1, PLEKHG3, PLEKHH1, PLLP, PLP1, PLPP1, PLPP2, PLPP3, PLSCR4, PLTP, PLXDC2, PLXNB1, PMAIP1, PMP2, PMP22, PNP, PODXL, POLR2F, POLR2L, PON2, PPFIBP2, PPP1R14A, PPP1R3C, PPP1R3G, PRAM1, PRDM16, PRELID1, PRELID2, PRELP, PREX1, PREX2, PRF1, PRIMA1, PRKCH, PRND, PRODH, PRR18, PRR5L, PRRX1, PRUNE2, PSD2, PSMB9, PTGDS, PTGER4, PTGS1, PTGS2, PTH1R, PTN, PTPRC, PTPRN, PTPRZ1, PVALB, PXK, PYCARD, PYGM, QDPR, RAB20, RAB31, RAB34, RAB3A, RAB3B, RAB3IL1, RABAC1, RAD51B, RANBP3L, RAPGEF1, RAPGEF3, RASAL3, RASGEF1C, RASGRP3, RASL12, RASSF10, RASSF2, RASSF8, RBM47, RBM7, RBMS3, RBP1, RBP4, RBPMS, RCSD1, REEP4, RELN, REST, RETN, RFTN2, RFX4, RGCC, RGMA, RGR, RGS1, RGS10, RGS16, RGS18, RGS19, RGS20, RGS4, RGS5, RHBDF2, RHOB, RHOH, RHOJ, RHOU, RIN2, RIN3, RNASE1, RNASE2, RNASE3, RNASE6, RNF113B, RNF144B, RNF152, RNF182, RNF220, ROBO1, ROBO2, ROBO3, ROBO4, ROM1, ROR1, RPS10, RPS6KA1, RRBP1, RREB1, RTKN, RUBCNL, RUNX1, RUNX2, RYBP, RYR1, RYR3, S100A1, S100A11, S100A13, S100A2, S100A4, S100A8, S100A9, S100B, S100P, S100Z, S1PR1, S1PR4, S1PR5, SALL1, SALL3, SAMD11, SAMD9, SAMD9L, SAMSN1, SAP25, SARAF, SASH3, SAT1, SCARA3, SCD, SCG2, SCG5, SCIN, SCN10A, SCT, SDC4, SDS, SEC14L3, SELE, SELENBP1, SELENOP, SELL, SELPLG, SEMA3B, SEMA3C, SEMA3G, SEMA4D, SEMA5A, SEMA6A, SERINC1, SERINC4, SERPINA1, SERPINA7, SERPINB1, SERPINB9, SERPINE1, SERPINF1, SERPINH1, SERPINI1, SEZ6L2, SFMBT2, SFRP2, SFXN5, SGCZ, SGK1, SH2D2A, SH3BGRL3, SH3BP2, SH3TC1, SH3TC2, SHOX2, SHROOM1, SHROOM4, SHTN1, SIGIRR, SIGLEC10, SIGLEC12, SIGLEC7, SIGLEC8, SIPA1, SIRPB2, SIX3, SIX5, SLAIN1, SLC11A1, SLC12A7, SLC13A5, SLC14A1, SLC15A2, SLC15A3, SLC16A3, SLC17A7, SLC18A1, SLC19A1, SLC1A2, SLC1A3, SLC1A5, SLC1A7, SLC25A13, SLC25A18, SLC25A48, SLC29A3, SLC2A1, SLC2A3, SLC2A5, SLC30A3, SLC31A2, SLC35D2, SLC35G6, SLC38A11, SLC38A3, SLC38A5, SLC39A12, SLC44A1, SLC45A3, SLC48A1, SLC49A3, SLC4A2, SLC4A4, SLC5A11, SLC6A1, SLC6A12, SLC6A13, SLC6A20, SLC7A1, SLC7A10, SLC7A11, SLC7A5, SLC9A9, SLCO1A2, SLCO1C1, SLCO2B1, SLFN11, SLFN12, SLN, SLPI, SMAD6, SMC4, SMIM1, SMIM35, SMIM43, SMIM5, SMOC1, SMTN, SNCG, SNN, SNORC, SNX20, SNX22, SOCS3, SOCS6, SOD3, SOWAHD, SOX10, SOX6, SOX8, SOX9, SP100, SP110, SP140, SP6, SPARC, SPARCL1, SPHK1, SPON1, SPP1, SPTLC2, SPTLC3, SREBF1, SRGAP2, SRGAP2B, SRGAP2C, SRGN, SST, ST18, ST3GAL4, ST6GAL1, ST6GALNAC3, ST8SIA6, STC1, STING1, STK32A, STK33, STMN2, STOM, STON2, SUCLG2, SUCNR1, SUN2, SUSD3, SV2C, SVEP1, SVIL, SVIP, SWAP70, SYK, SYNDIG1, SYNE2, SYNGR2, SYNJ2, SYNPR, SYT4, SYT6, TAC1, TAC3, TAGAP, TAGLN, TAGLN2, TAL1, TANC1, TAS1R3, TASL, TATDN2, TBC1D4, TBX18, TBX2, TBX3, TBX6, TBXAS1, TCF7L1, TCF7L2, TCIRG1, TCL1A, TENT5A, TESK2, TF, TFAP2A, TFEB, TFEC, TFF3, TFPI, TFPI2, TFRC, TGFBR1, TGFBR2, TGM2, TH, THBD, THBS1, THBS2, THSD4, THSD7A, THSD7B, THY1, TIMP1, TIMP3, TINAGL1, TIPARP, TJAP1, TLR1, TLR10, TLR2, TLR3, TLR4, TLR5, TLR7, TLR8, TM4SF1, TMBIM4, TMC6, TMC8, TMCC2, TMCC3, TMEM106A, TMEM119, TMEM123, TMEM125, TMEM132A, TMEM132C, TMEM144, TMEM156, TMEM160, TMEM163, TMEM165, TMEM176B, TMEM190, TMEM235, TMEM256, TMEM273, TMEM37, TMEM59L, TMEM63A, TMEM98, TMPRSS5, TMT1A, TMT1B, TMTC2, TMTC4, TNC, TNF, TNFAIP3, TNFAIP8, TNFRSF10B, TNFRSF10D, TNFRSF12A, TNFRSF13C, TNFRSF1A, TNFRSF1B, TNFSF10, TNFSF8, TNNI2, TNR, TNS1, TNS3, TOB1, TOR4A, TP53, TP53BP2, TP53TG5, TPBG, TPCN1, TPD52L1, TPM2, TPPP3, TPSB2, TRAF3IP3, TRAF4, TREM2, TREML1, TREML4, TRIB1, TRIL, TRIM38, TRIM39-RPP21, TRIM47, TRIM48, TRIM49, TRIM49D1, TRIM51, TRIM56, TRIM59, TRIP6, TRPC3, TRPM3, TRPM6, TSC22D4, TSHZ2, TSLP, TSPAN15, TSPAN32, TSPAN7, TSPO, TSPY1, TTR, TTYH1, TTYH2, TUBA1A, TUBA4A, TUBB, TUBB2A, TUBB2B, TUBB4B, TXNIP, TYMP, TYMS, TYROBP, U2AF1L4, UACA, UBA7, UCP2, UGT8, ULBP3, UNC5B, UNC5C, UNC5CL, UNC93B1, UQCR11, USH1C, USP53, USP54, USP6NL, VAMP5, VAV1, VAV3, VCAM1, VCAN, VEGFA, VEGFC, VEZF1, VGF, VIM, VIP, VKORC1, VMA12, VNN1, VRK2, VSIG4, VSIR, VWA1, VWF, WAS, WDFY4, WDR38, WDR49, WFIKKN2, WFS1, WHRN, WIF1, WIPF1, WWTR1, XAF1, XYLT1, YAP1, YBX3, YPEL2, ZBTB42, ZBTB7B, ZC3HAV1, ZCCHC24, ZDHHC9, ZFHX3, ZFHX4, ZFP36, ZFP36L1, ZFP36L2, ZFP57, ZHX2, ZIC1, ZIC2, ZIC3, ZMYND15, ZNF217, ZNF28, ZNF331, ZNF366, ZNF385D, ZNF503, ZNF536, ZNF703, ZNF708, ZNF710, ZNF804A, ZNF804B, ZNF98, ZNRF3
Column: 41467_2026_72666_MOESM4_ESM.xlsx-TableS13-Unnamed_0

Paper: PMC13392041 (part 1 of 2)
